Paper: PMC7713208
Gene lists read by software from the paper's tables and supplementary files (Rummagene). Names were converted to human gene symbols, whatever the organism studied; row order is not kept.

Column: 41598_2020_Article_77284.nxml--GENE
Genes (13): BRCA1, BRCA2, E2F2, HR, KIF14, MAPK6, MAPK8, MCM2, MCM5, MCM8, MSH2, PARP1, TP63
